Paper: PMC7456151 (part 2 of 3)
Gene lists read by software from the paper's tables and supplementary files (Rummagene). Names were converted to human gene symbols, whatever the organism studied; row order is not kept.

Column: pnas.2004281117.sd05.xlsx-Log2FC_1_4_day-Unnamed_0
Genes (1356): A1BG AARS2 ABCA1 ABCA5 ABCB5 ABCC5 ABI2 ABI3BP ACAT2 ACE ACOT7 ACTR1A ADA ADAM12 ADAM17 ADAM23 ADAM9 ADAMTS4 ADAMTS5 ADAMTS8 ADAMTSL2 ADGRL2 ADH1B ADIRF ADORA1 AFDN AFF2 AFTPH AGA AGK AGO1 AGPAT4 AGPS AGTR1 AHCYL1 AHNAK2 AHR AK1 AK3 AKAP13 AKR1A1 ALDH18A1 ALDH1A1 ALDH1A2 ALG13 ALPK2 ALPL ALS2 ALYREF AMMECR1 AMOTL2 AMPD2 ANK3 ANKRD13A ANKRD29 ANKRD35 ANKRD52 ANTXR1 ANTXR2 ANXA5 ANXA6 AP2B1 APLP1 APOBEC3C APOL2 AQP1 AQR AR ARF4 ARFGAP1 ARFGEF2 ARFIP2 ARHGAP12 ARHGAP20 ARHGAP21 ARHGAP27 ARHGAP29 ARHGAP42 ARHGAP5 ARHGEF11 ARHGEF2 ARL2BP ARL3 ARL6IP1 ARMC9 ARMCX4 ARNT2 ARPC1B ARPP19 ARSB ASIC1 ASNS ASPH ASPHD1 ATF3 ATF7IP ATG2A ATG2B ATG9A ATP13A3 ATP2A2 ATP5F1A ATP5PD ATP6V0A1 ATP6V0E2 ATP6V1D ATP6V1G1 ATP6V1G2 ATRAID AVL9 AXL B3GLCT BACE2 BACH1 BAZ1A BBC3 BCL2A1 BECN1 BEND7 BEX3 BGN BKGD BLOC1S6 BLTP3A BLZF1 BMAL2 BMP2 BMP2K BRCA2 BRWD1 BSCL2 BTAF1 BTBD9 BTG2 BTN3A1 BTRC C11orf24 C11orf96 C12orf75 C17orf107 C1orf122 C1orf198 C5orf22 C6orf120 CAB39L CABLES1 CALCOCO1 CALHM5 CALR CALU CAMK2N1 CAND2 CAPG CAPN5 CAPNS1 CAPS CAPZA1 CARS2 CAV1 CAV2 CAVIN3 CBFB CBR3 CCDC102A CCDC110 CCDC14 CCDC180 CCDC43 CCDC50 CCDC8 CCDC93 CCL2 CCL26 CCL7 CCM2 CCN4 CCNB1 CCND3 CCPG1 CCR10 CD248 CD2AP CD320 CD44 CD46 CD82 CDC42EP3 CDK1 CDK14 CDK2 CDK2AP1 CDK2AP2 CDK6 CDKN1A CDKN2B CDR2L CDV3 CELF2 CEMIP CEMIP2 CENPA CEP57 CEP85L CERCAM CERS2 CFAP263 CGREF1 CH25H CHCHD3 CHD1 CHD7 CHEK1 CHLSN CHMP3 CHPF CHPF2 CHRDL1 CHST12 CHST15 CHST3 CITED2 CKAP4 CLASP2 CLCN5 CLEC11A CLIP1 CLIP2 CLIP3 CLIP4 CLN8 CNGA3 CNIH3 CNOT6 CNPY2 CNPY3 CNTNAP1 COL11A1 COL15A1 COL24A1 COL4A1 COL6A1 COL6A2 COL6A3 COL6A6 COL8A2 COMMD2 COMMD8 COPG1 CORO2A CPA4 CPEB2 CPED1 CPNE8 CPSF4 CPT1A CPT1C CPXM2 CREB3 CREBRF CRELD2 CRIM1 CRIP1 CRIP2 CRMP1 CRYBG1 CRYM CSDE1 CSNK1A1 CTHRC1 CTSA CTSH CTSK CTSZ CTXN1 CUL7 CYB561 CYBRD1 CYP1B1 CYP26B1 CYP2U1 CYP4V2 CYRIB CYS1 CYTL1 CYYR1 DAAM2 DAB2 DACT3 DAP DAZAP2 DBNDD2 DCAF17 DCAKD DCBLD2 DCHS1 DCLK1 DDAH1 DDIT4L DDX60L DECR2 DENND5B DEPTOR DES DGKA DGKI DICER1 DIP2B DMXL2 DNM1 DOCK7 DOK3 DOK5 DPH2 DPP7 DPYSL3 DRAM1 DTNB DUSP6 DVL3 DYRK1B E2F7 EBAG9 EBF2 ECHS1 ECT2 EDA2R EDEM1 EFCAB14 EFR3A EHBP1 EHD3 EIF1AD EIF1AX EIF5A2 ELF4 ELMOD2 ELOVL4 ELOVL6 EMILIN1 EMP1 EMP2 ENG ENPP1 ENTPD7 EOGT EPHA5 ERBIN ERC1 ERCC6 ERG ERGIC1 ERMP1 ESYT2 ETS1 ETV1 ETV6 EVA1A EVL EXOSC1 EXTL3 EZH1 FADS1 FADS2 FADS3 FAF2 FAIM2 FAM107A FAM107B FAM120AOS FAM131B FAM13B FAM167B FAM20A FAM20B FAM20C FAM234B FAM3A FASN FBLN5 FBN2 FBXO10 FBXO32 FBXO33 FBXO44 FBXO8 FBXW7 FCHO2 FDFT1 FDPS FDXR FERMT1 FGF18 FGF5 FHIP2A FHL1 FHL3 FICD FIGN FJX1 FKBP11 FKBP14 FKBP2 FKBP7 FKBP9 FLRT2 FNDC3A FNDC4 FNIP2 FOSL1 FOXC1 FOXM1 FOXN3 FRMD6 FRRS1 FRS2 FRY FRYL FSCN1 FTH1 FTL FTSJ3 FUCA2 FXR1 FXYD1 FXYD5 FXYD6 FZD1 FZD6 FZD7 G0S2 G3BP2 GALC GALNT15 GALNT16 GALNT7 GANAB GAP43 GAPDH GAS6 GASK1B GCAT GCLC GCNT4 GDE1 GDF11 GDF15 GFRA1 GGH GINM1 GIPC1 GLCE GLG1 GLI3 GLIS3 GLT8D2 GLTP GMPPA GNA13 GNAS GNG2 GNPDA1 GNPTAB GNS GOLGA3 GPAT3 GPC4 GPD2 GPI GPNMB GPR180 GPRC5A GPRC5C GPX3 GRB10 GTPBP2 GUCY1A2 GXYLT1 H1-2 H2AZ2 H2BC12 H6PD HADH HAND2 HCFC1R1 HDAC1 HDLBP HECTD2 HECTD3 HEG1 HEXIM2 HHIPL1 HIP1R HIPK2 HIVEP1 HLA-A HLA-F HMBS HMGN3 HMMR HMOX1 HOXB2 HOXD10 HPS3 HRK HS3ST2 HSP90AA1 HSP90B1 HSPA12A HSPA1A HSPA4L HSPA5 HSPA8 HSPB1 HSPB6 HSPB7 HTRA1 HVCN1 HYAL2 IARS1 ID2 ID3 ID4 IGF1R IGF2BP2 IGF2R IGFBP2 IGFBP4 IGFBP6 IKBIP IL13RA1 IL13RA2 IL1R1 IL27RA IL36R IL6R ILF2 INA INHBA INKA1 INTS14 IQGAP1 IQSEC3 IRS1 IRS2 IRX3 ISLR ITGA10 ITGA3 ITGA6 ITGA8 ITGB1 ITGB2 ITGBL1 ITIH5 ITM2C ITPR3 ITPRID2 ITPRIPL2 ITSN2 JAG1 JAZF1 JDP2 JMJD1C KAT2B KAZN KBTBD2 KCNC4 KCND1 KCNJ2 KCNMA1 KCNN4 KCTD15 KCTD20 KCTD9 KDELR1 KDELR2 KDELR3 KDM3A KDM4B KHNYN KIAA0319L KIAA1671 KIAA1755 KIDINS220 KIRREL1 KLF10 KLF12 KLF4 KLF7 KLHDC3 KLHL4 KLHL5 KMT5B KRR1 KRT19 KRTAP1-5 L3MBTL3 LAMC1 LAMTOR3 LANCL3 LBR LDAH LDOC1 LEPROT LGALS8 LGI2 LGR4 LGR5 LHFPL2 LHFPL6 LIMD2 LIMS1 LMAN1 LMBR1L LMBRD1 LMF2 LMLN LMNB2 LMOD1 LONP2 LOXL1 LOXL3 LOXL4 LPCAT4 LPIN2 LPXN LRATD1 LRRC1 LRRC59 LRRC8A LSAMP LSM11 LSP1 LTBP2 LURAP1L LYNX1 LYST LZTS1 M6PR MAFG MAGED1 MAGED2 MAGEH1 MAN1B1 MAN2A1 MAN2A2 MANF MANSC1 MAP1B MAP1LC3B MAPK6 MAPKAP1 MAPRE1 MARCHF4 MARCKSL1 MARVELD2 MATN2 MBD6 MBNL1 MBOAT2 MBP MBTD1 MCF2L MCHR1 MCOLN1 MCTP2 MED13 MEOX2 MEST MET MFAP4 MFAP5 MGAT2 MGME1 MICB MID1 MIPEP MKX MLLT11 MLX MMD MME MMP16 MMP17 MN1 MOB1A MOB3A MOB3C MOCOS MOXD1 MPLKIP MPP1 MPP2 MPRIP MPST MRAP2 MRGPRF MRPL17 MRPL23 MRPS12 MRPS6 MRPS7 MSI2 MSRB3 MSX1 MTCH2 MTFR1L MTHFD2 MTMR3 MXD1 MYDGF MYL6B MYO1D MYOF MYSM1 NAA38 NAALADL2 NABP1 NADK NAGK NAGPA NANS NASP NAT14 NAT9 NAV3 NCLN NCOA2 NCOA3 NCOA6 NCOA7 NCR3LG1 NCSTN NDN NECAP2 NECTIN3 NEDD4 NEIL2 NEK6 NEK7 NES NF1 NFASC NFIB NGRN NHLRC3 NIBAN1 NIPAL3 NIPSNAP2 NKIRAS2 NLN NME1 NOLC1 NPC1 NPDC1 NPM3 NPTXR NREP NRN1 NRSN2 NT5DC2 NTN4 NTRK2 NUAK1 NUCB2 NUCKS1 NYNRIN OAT OAZ2 OCEL1 OCRL OLFM1 OLFML1 OLFML3 OMD OPRL1 ORAI2 OSBP2 OSBPL3 OSBPL7 OSTC OSTM1 OTUD6B OXSR1 P2RX6 P2RY6 P3H1 P3H3 P3H4 P4HA1 P4HA2 P4HA3 P4HB PAMR1 PANK2 PAPLN PAPPA2 PAPSS2 PAQR7 PARP3 PARP4 PBRM1 PCDHGA12 PCDHGC5 PCMTD1 PCNX2 PCOLCE2 PCSK1 PCYT2 PDGFC PDGFD PDGFRL PDIA3 PDIA4 PDIA5 PDIA6 PEG3 PENK PERP PFKFB3 PFKFB4 PFN2 PGM1 PGRMC1 PHETA2 PI4K2B PIDD1 PIGN PIGV PIP4K2C PKD2 PKIG PKN2 PLA2G12A PLA2G15 PLA2G4A PLAT PLAUR PLBD1 PLCB1 PLCD3 PLCE1 PLCL1 PLCL2 PLEKHA4 PLEKHA5 PLEKHB2 PLEKHG4 PLK2 PLOD1 PLPPR2 PLTP PLXNB1 PLXNC1 PLXND1 PMM1 PMP22 PMVK PNKD PNMA8A PNRC2 PODN PODXL POFUT2 POFUT4 POLD3 POLH POLR2C POLR3D POLR3H POMGNT2 POPDC1 PPARGC1A PPDPF PPIB PPL PPM1H PPM1L PPP1CC PPP1R12A PPP1R3C PPP6R1 PPP6R3 PRAF2 PRDM4 PRDX1 PRDX4 PRG4 PRKAA1 PRKAB2 PRKAR1B PRMT5 PROCR PROSER1 PRPH2 PRSS35 PRXL2B PRXL2C PSAT1 PSMA1 PSMB1 PSMB5 PSMD13 PTGFR PTGIR PTGS1 PTK7 PTP4A1 PTPN21 PTPRG PTPRK PTX3 PUM2 PUSL1 PYCARD PYCR1 QPCT QPCTL QPRT RAB11A RAB13 RAB21 RAB27A RAB40B RAB5B RAB7A RABAC1 RABGAP1 RAI2 RALA RALGAPA2 RALGPS2 RAP2A RAP2C RAPGEF2 RASSF1 RASSF2 RASSF4 RB1 RB1CC1 RBBP5 RBM18 RBM3 RBMS3 RBP4 RC3H2 RCAN1 RCN1 RCN3 REEP2 RESF1 REV3L REXO2 RGS14 RGS3 RHOBTB3 RICTOR RIDA RILP RIMBP2 RIMOC1 RIPOR3 RNF10 RNF13 RNF145 RNF19A RNF217 ROBO1 ROM1 RORA RPLP0 RPN1 RPS6KA3 RPUSD1 RRAGD RRAS2 RRM2 RRP36 RTL8B RTL8C RTN3 RTN4 RTN4RL2 RUFY3 RYBP S100A10 SACK1D SALL2 SAMD9 SAMTOR SAP30 SARM1 SART3 SATB2 SCARA3 SCARA5 SCML1 SCOC SDC1 SDC2 SDC4 SDCBP SDF2L1 SDF4 SDK1 SEC13 SEC14L5 SEC23A SEC24A SEC31A SEC61G SEL1L3 SELENOM SELPLG SEMA3C SEMA3D SEMA4A SENP5 SEPTIN6 SEPTIN8 SERINC3 SERPINB9 SESN2 SESN3 SESTD1 SETD7 SFRP2 SFRP4 SFXN5 SGK1 SGPL1 SH2D5 SH3BP1 SH3BP5 SH3D19 SHC2 SHPRH SHROOM2 SIGMAR1 SIKE1 SIL1 SIPA1L2 SIX5 SKAP2 SKP2 SLC14A1 SLC17A5 SLC17A9 SLC19A2 SLC1A1 SLC22A15 SLC22A17 SLC22A4 SLC25A11 SLC25A12 SLC25A36 SLC2A3 SLC2A5 SLC2A6 SLC35G2 SLC37A3 SLC38A1 SLC38A12 SLC38A9 SLC39A10 SLC39A14 SLC39A6 SLC39A7 SLC39A8 SLC40A1 SLC43A2 SLC45A1 SLC46A3 SLC49A4 SLC4A7 SLC50A1 SLC75A1 SLC7A11 SLC7A14 SLC7A5 SLITRK4 SLK SMARCA4 SMIM20 SMO SMPD1 SMTN SMURF2 SMYD3 SND1 SNED1 SNN SNRNP25 SNRPA SNTA1 SNX15 SNX3 SNX8 SOBP SOCS1 SOCS4 SOD3 SON SOX4 SOX9 SP1 SPATA13 SPATS2L SPOCD1 SPOPL SPRY2 SPTLC2 SQLE SQOR SRD5A1 SRGN SRI SRM SRP19 SRPRA SRPX2 SRSF11 SSBP2 SSC5D SSPN SSR1 SSR2 SSR4 ST13 STAG1 STAM STARD4 STAT2 STC2 STEAP1 STK3 STK40 STMN3 STOML1 STON1 STRIP1 STS STX2 STX3 STX7 SUDS3 SUN1 SURF4 SUSD2 SV2A SVIL SYNC SYNM SYNPO SYPL1 SYT11 SYT12 SYT7 TAB2 TAB3 TACC3 TAF5L TAF9B TAPBPL TBC1D15 TBC1D16 TBC1D5 TBCB TBCEL TBL2 TBX18 TCEA3 TCEAL3 TCEAL7 TCF12 TCF19 TDG TEK TES TET3 TFDP2 TFPI TFPI2 TFRC TGFB1 TGFB1I1 TGM2 TGOLN2 THBD THBS3 THEMIS2 THOP1 THRB THY1 TIA1 TIMM17A TIMP3 TIMP4 TIPE1 TIPE3 TK1 TK2 TLK1 TMED1 TMED3 TMED7 TMED9 TMEM106C TMEM117 TMEM119 TMEM131 TMEM158 TMEM187 TMEM200A TMEM208 TMEM214 TMEM245 TMEM255B TMEM47 TMEM50A TMEM50B TMEM59L TMEM63A TMEM87B TMEM9 TMEM97 TMEM9B TMT1B TNC TNFAIP2 TNFRSF10B TNFRSF19 TNFRSF1B TNFRSF6B TNKS TNKS2 TNRC6B TOMM20 TOMM40L TOX TP53I11 TP53I13 TP53INP1 TP53INP2 TPBG TPI1 TPM2 TPM3 TPMT TPP1 TPST2 TRAK2 TRAM2 TRMT112 TRNP1 TRO TSC22D3 TSPAN13 TSPAN14 TST TTC17 TUBGCP3 TUFT1 TXNDC15 TXNDC16 TXNDC5 TXNDC9 TXNL4A TXNRD1 UAP1L1 UBA6 UBB UBE2D1 UBE2G1 UBE2G2 UBE2QL1 UBE4A UBE4B UBFD1 UBIAD1 UBXN4 UCHL1 UFM1 UGCG UHMK1 UNC5B UQCC2 USP1 USP51 UXS1 VAT1 VAV2 VCL VDAC3 VKORC1 VPS13A VPS26A VPS26B VPS36 VPS41 VSIG10 VTI1B WARS2 WASF2 WBP1L WDFY3 WDR18 WDR37 WDR47 WDR6 WDR82 WFS1 WNK1 WNT5A WNT5B WSB2 WWC2 XPO4 XPR1 YBX3 YIF1A YIPF2 YKT6 YOD1 YTHDF3 YWHAZ ZBED6 ZBTB34 ZBTB7A ZC3H11A ZC3H12C ZCCHC2 ZDHHC17 ZDHHC7 ZFP36 ZFYVE16 ZFYVE26 ZMAT3 ZMYM2 ZNF219 ZNF22 ZNF28 ZNF318 ZNF385A ZNF385D ZNF496 ZNF521 ZNF580 ZNF608 ZNF655 ZNF664 ZNF746 ZNF800 ZNF853 ZSCAN20 ZSCAN31

Column: pnas.2004281117.sd05.xlsx-Log2FC_1_4_day-SYMBOL
Genes (1351): A1BG AARS2 ABCA1 ABCA5 ABCB5 ABCC5 ABI2 ABI3BP ACAT2 ACE ACOT7 ACTR1A ADA ADAM12 ADAM17 ADAM23 ADAM9 ADAMTS4 ADAMTS5 ADAMTS8 ADAMTSL2 ADGRL2 ADH1B ADIRF ADORA1 AFDN AFF2 AFTPH AGA AGK AGO1 AGPAT4 AGPS AGTR1 AHCYL1 AHNAK2 AHR AK1 AK3 AKAP13 AKR1A1 ALDH18A1 ALDH1A1 ALDH1A2 ALG13 ALPK2 ALPL ALS2 ALYREF AMMECR1 AMOTL2 AMPD2 ANK3 ANKRD13A ANKRD29 ANKRD35 ANKRD52 ANTXR1 ANTXR2 ANXA5 ANXA6 AP2B1 APLP1 APOBEC3C APOL2 AQP1 AQR AR ARF4 ARFGAP1 ARFGEF2 ARFIP2 ARHGAP12 ARHGAP20 ARHGAP21 ARHGAP27 ARHGAP29 ARHGAP42 ARHGAP5 ARHGEF11 ARHGEF2 ARL2BP ARL3 ARL6IP1 ARMC9 ARMCX4 ARNT2 ARPC1B ARPP19 ARSB ASIC1 ASNS ASPH ASPHD1 ATF3 ATF7IP ATG2A ATG2B ATG9A ATP13A3 ATP2A2 ATP5F1A ATP5PD ATP6V0A1 ATP6V0E2 ATP6V1D ATP6V1G1 ATP6V1G2 ATRAID AVL9 AXL B3GLCT BACE2 BAZ1A BBC3 BCL2A1 BECN1 BEND7 BEX3 BGN BKGD BLOC1S6 BLTP3A BLZF1 BMAL2 BMP2 BMP2K BRCA2 BRWD1 BSCL2 BTAF1 BTBD9 BTG2 BTN3A1 BTRC C11orf24 C11orf96 C12orf75 C17orf107 C1orf122 C1orf198 C5orf22 C6orf120 CAB39L CABLES1 CALCOCO1 CALHM5 CALR CALU CAMK2N1 CAND2 CAPG CAPN5 CAPNS1 CAPS CAPZA1 CARS2 CAV1 CAV2 CAVIN3 CBFB CBR3 CCDC102A CCDC110 CCDC14 CCDC180 CCDC43 CCDC50 CCDC8 CCDC93 CCL2 CCL26 CCL7 CCM2 CCN4 CCNB1 CCND3 CCPG1 CCR10 CD248 CD2AP CD320 CD44 CD46 CD82 CDC42EP3 CDK1 CDK14 CDK2 CDK2AP1 CDK2AP2 CDK6 CDKN1A CDKN2B CDR2L CDV3 CELF2 CEMIP CEMIP2 CENPA CEP57 CEP85L CERCAM CERS2 CFAP263 CGREF1 CH25H CHCHD3 CHD1 CHD7 CHEK1 CHLSN CHMP3 CHPF CHPF2 CHRDL1 CHST12 CHST15 CHST3 CITED2 CKAP4 CLASP2 CLCN5 CLEC11A CLIP1 CLIP2 CLIP3 CLIP4 CLN8 CNGA3 CNIH3 CNOT6 CNPY2 CNPY3 CNTNAP1 COL11A1 COL15A1 COL24A1 COL4A1 COL6A1 COL6A2 COL6A3 COL6A6 COL8A2 COMMD2 COMMD8 COPG1 CORO2A CPA4 CPEB2 CPED1 CPNE8 CPSF4 CPT1A CPT1C CPXM2 CREB3 CREBRF CRELD2 CRIM1 CRIP1 CRIP2 CRMP1 CRYBG1 CRYM CSDE1 CSNK1A1 CTHRC1 CTSA CTSH CTSK CTSZ CTXN1 CUL7 CYB561 CYBRD1 CYP1B1 CYP26B1 CYP2U1 CYP4V2 CYRIB CYS1 CYTL1 CYYR1 DAAM2 DAB2 DACT3 DAP DAZAP2 DBNDD2 DCAF17 DCAKD DCBLD2 DCHS1 DCLK1 DDAH1 DDIT4L DDX60L DECR2 DENND5B DEPTOR DES DGKA DGKI DICER1 DIP2B DMXL2 DNM1 DOCK7 DOK3 DOK5 DPH2 DPP7 DPYSL3 DRAM1 DTNB DUSP6 DVL3 DYRK1B E2F7 EBAG9 EBF2 ECHS1 ECT2 EDA2R EDEM1 EFCAB14 EFR3A EHBP1 EHD3 EIF1AD EIF5A2 ELF4 ELMOD2 ELOVL4 ELOVL6 EMILIN1 EMP1 EMP2 ENG ENPP1 ENTPD7 EOGT EPHA5 ERBIN ERC1 ERG ERGIC1 ERMP1 ESYT2 ETS1 ETV1 ETV6 EVA1A EVL EXOSC1 EXTL3 EZH1 FADS1 FADS2 FADS3 FAF2 FAIM2 FAM107A FAM107B FAM120AOS FAM131B FAM13B FAM167B FAM20A FAM20B FAM20C FAM234B FAM3A FASN FBLN5 FBN2 FBXO10 FBXO32 FBXO33 FBXO44 FBXO8 FBXW7 FCHO2 FDFT1 FDPS FDXR FERMT1 FGF18 FGF5 FHIP2A FHL1 FHL3 FICD FIGN FJX1 FKBP11 FKBP14 FKBP2 FKBP7 FKBP9 FLRT2 FNDC3A FNDC4 FNIP2 FOSL1 FOXC1 FOXM1 FOXN3 FRMD6 FRRS1 FRS2 FRY FRYL FSCN1 FTH1 FTL FTSJ3 FUCA2 FXR1 FXYD1 FXYD5 FXYD6 FZD1 FZD6 FZD7 G0S2 G3BP2 GALC GALNT15 GALNT16 GALNT7 GANAB GAP43 GAPDH GAS6 GASK1B GCAT GCLC GCNT4 GDE1 GDF11 GDF15 GFRA1 GGH GINM1 GIPC1 GLCE GLG1 GLI3 GLIS3 GLT8D2 GLTP GMPPA GNA13 GNAS GNG2 GNPDA1 GNPTAB GNS GOLGA3 GPAT3 GPC4 GPD2 GPI GPNMB GPR180 GPRC5A GPRC5C GPX3 GRB10 GTPBP2 GUCY1A2 GXYLT1 H1-2 H2AZ2 H2BC12 H6PD HADH HAND2 HCFC1R1 HDAC1 HDLBP HECTD2 HECTD3 HEG1 HEXIM2 HHIPL1 HIP1R HIPK2 HIVEP1 HLA-A HLA-F HMBS HMGN3 HMMR HMOX1 HOXB2 HOXD10 HPS3 HRK HS3ST2 HSP90AA1 HSP90B1 HSPA12A HSPA1A HSPA4L HSPA5 HSPA8 HSPB1 HSPB6 HSPB7 HTRA1 HVCN1 HYAL2 IARS1 ID2 ID3 ID4 IGF1R IGF2BP2 IGF2R IGFBP2 IGFBP4 IGFBP6 IKBIP IL13RA1 IL13RA2 IL1R1 IL27RA IL36R IL6R ILF2 INA INHBA INKA1 INTS14 IQGAP1 IQSEC3 IRS1 IRS2 IRX3 ISLR ITGA10 ITGA3 ITGA6 ITGA8 ITGB1 ITGB2 ITGBL1 ITIH5 ITM2C ITPR3 ITPRID2 ITPRIPL2 ITSN2 JAG1 JAZF1 JDP2 JMJD1C KAT2B KAZN KBTBD2 KCNC4 KCND1 KCNJ2 KCNMA1 KCNN4 KCTD15 KCTD20 KCTD9 KDELR1 KDELR2 KDELR3 KDM3A KDM4B KHNYN KIAA0319L KIAA1671 KIAA1755 KIDINS220 KIRREL1 KLF10 KLF12 KLF4 KLF7 KLHDC3 KLHL4 KLHL5 KMT5B KRR1 KRT19 KRTAP1-5 L3MBTL3 LAMC1 LAMTOR3 LANCL3 LBR LDAH LDOC1 LEPROT LGALS8 LGI2 LGR4 LGR5 LHFPL2 LHFPL6 LIMD2 LIMS1 LMAN1 LMBR1L LMBRD1 LMF2 LMLN LMNB2 LMOD1 LONP2 LOXL1 LOXL3 LOXL4 LPCAT4 LPIN2 LPXN LRATD1 LRRC1 LRRC59 LRRC8A LSAMP LSM11 LSP1 LTBP2 LURAP1L LYNX1 LYST LZTS1 M6PR MAFG MAGED1 MAGED2 MAGEH1 MAN1B1 MAN2A1 MAN2A2 MANF MANSC1 MAP1B MAP1LC3B MAPK6 MAPKAP1 MAPRE1 MARCKSL1 MARVELD2 MATN2 MBD6 MBNL1 MBOAT2 MBP MBTD1 MCF2L MCHR1 MCOLN1 MCTP2 MED13 MEOX2 MEST MET MFAP4 MFAP5 MGAT2 MGME1 MICB MID1 MIPEP MKX MLLT11 MLX MMD MME MMP16 MMP17 MN1 MOB1A MOB3A MOB3C MOCOS MOXD1 MPLKIP MPP1 MPP2 MPRIP MPST MRAP2 MRGPRF MRPL17 MRPS12 MRPS6 MRPS7 MSI2 MSRB3 MSX1 MT-CO1 MT-CO2 MT-CO3 MT-ND1 MT-ND3 MT-ND4 MTCH2 MTFR1L MTHFD2 MTMR3 MXD1 MYDGF MYL6B MYO1D MYOF MYSM1 NAA38 NAALADL2 NABP1 NADK NAGK NAGPA NANS NASP NAT14 NAT9 NAV3 NCLN NCOA2 NCOA3 NCOA6 NCOA7 NCR3LG1 NCSTN NDN NECAP2 NECTIN3 NEDD4 NEIL2 NEK6 NEK7 NES NF1 NFASC NFIB NGRN NHLRC3 NIBAN1 NIPAL3 NIPSNAP2 NKIRAS2 NLN NME1 NOLC1 NPC1 NPDC1 NPM3 NPTXR NREP NRN1 NRSN2 NT5DC2 NTN4 NTRK2 NUAK1 NUCB2 NUCKS1 NYNRIN OAT OAZ2 OCEL1 OCRL OLFM1 OLFML1 OLFML3 OMD OPRL1 ORAI2 OSBP2 OSBPL3 OSBPL7 OSTC OSTM1 OTUD6B OXSR1 P2RX6 P2RY6 P3H1 P3H3 P3H4 P4HA1 P4HA2 P4HA3 P4HB PAMR1 PANK2 PAPLN PAPPA2 PAPSS2 PAQR7 PARP3 PARP4 PBRM1 PCDHGA12 PCDHGC5 PCMTD1 PCNX2 PCOLCE2 PCSK1 PCYT2 PDGFC PDGFD PDGFRL PDIA3 PDIA4 PDIA5 PDIA6 PEG3 PENK PERP PFKFB3 PFKFB4 PFN2 PGM1 PGRMC1 PHETA2 PI4K2B PIDD1 PIGN PIGV PIP4K2C PKD2 PKIG PKN2 PLA2G12A PLA2G15 PLA2G4A PLAT PLAUR PLBD1 PLCB1 PLCD3 PLCE1 PLCL1 PLCL2 PLEKHA4 PLEKHA5 PLEKHB2 PLEKHG4 PLK2 PLOD1 PLPPR2 PLTP PLXNB1 PLXNC1 PLXND1 PMM1 PMP22 PMVK PNKD PNMA8A PNRC2 PODN PODXL POFUT2 POFUT4 POLD3 POLH POLR2C POLR3D POLR3H POMGNT2 POPDC1 PPARGC1A PPDPF PPIB PPL PPM1H PPM1L PPP1CC PPP1R12A PPP1R3C PPP6R1 PPP6R3 PRAF2 PRDM4 PRDX1 PRDX4 PRG4 PRKAA1 PRKAB2 PRKAR1B PRMT5 PROCR PROSER1 PRPH2 PRSS35 PRXL2B PRXL2C PSAT1 PSMA1 PSMB1 PSMB5 PSMD13 PTGFR PTGIR PTGS1 PTK7 PTP4A1 PTPN21 PTPRG PTPRK PTX3 PUM2 PUSL1 PYCARD PYCR1 QPCT QPCTL RAB11A RAB13 RAB21 RAB27A RAB40B RAB5B RAB7A RABAC1 RAI2 RALA RALGAPA2 RALGPS2 RAP2A RAP2C RAPGEF2 RASSF1 RASSF2 RASSF4 RB1 RB1CC1 RBBP5 RBM18 RBM3 RBMS3 RBP4 RC3H2 RCAN1 RCN3 REEP2 RESF1 REV3L REXO2 RGS14 RGS3 RHOBTB3 RICTOR RIDA RILP RIMBP2 RIMOC1 RIPOR3 RNF10 RNF13 RNF145 RNF19A RNF217 ROBO1 ROM1 RORA RPLP0 RPN1 RPS6KA3 RPUSD1 RRAGD RRAS2 RRM2 RRP36 RTL8B RTL8C RTN3 RTN4 RTN4RL2 RUFY3 RYBP S100A10 SACK1D SALL2 SAMD9 SAMTOR SAP30 SARM1 SART3 SATB2 SCARA3 SCARA5 SCML1 SCOC SDC1 SDC2 SDC4 SDCBP SDF2L1 SDF4 SDK1 SEC13 SEC14L5 SEC23A SEC24A SEC31A SEC61G SEL1L3 SELENOM SELPLG SEMA3C SEMA3D SEMA4A SENP5 SERINC3 SERPINB9 SESN2 SESN3 SESTD1 SETD7 SFRP2 SFRP4 SFXN5 SGK1 SGPL1 SH2D5 SH3BP1 SH3BP5 SH3D19 SHC2 SHPRH SHROOM2 SIGMAR1 SIKE1 SIL1 SIPA1L2 SIX5 SKAP2 SKP2 SLC14A1 SLC17A5 SLC17A9 SLC19A2 SLC1A1 SLC22A15 SLC22A17 SLC22A4 SLC25A11 SLC25A12 SLC25A36 SLC2A3 SLC2A5 SLC2A6 SLC35G2 SLC37A3 SLC38A1 SLC38A12 SLC38A9 SLC39A10 SLC39A14 SLC39A6 SLC39A7 SLC39A8 SLC40A1 SLC43A2 SLC45A1 SLC46A3 SLC49A4 SLC4A7 SLC50A1 SLC75A1 SLC7A11 SLC7A14 SLC7A5 SLITRK4 SLK SMARCA4 SMIM20 SMO SMPD1 SMTN SMURF2 SMYD3 SND1 SNED1 SNN SNRNP25 SNRPA SNTA1 SNX15 SNX3 SNX8 SOBP SOCS1 SOCS4 SOD3 SON SOX4 SOX9 SP1 SPATA13 SPATS2L SPOCD1 SPOPL SPRY2 SPTLC2 SQLE SQOR SRD5A1 SRGN SRI SRM SRP19 SRPRA SRPX2 SRSF11 SSBP2 SSC5D SSPN SSR1 SSR2 SSR4 ST13 STAG1 STAM STARD4 STAT2 STC2 STEAP1 STK3 STK40 STMN3 STOML1 STON1 STRIP1 STS STX2 STX3 STX7 SUDS3 SUN1 SURF4 SUSD2 SV2A SVIL SYNC SYNM SYNPO SYPL1 SYT11 SYT12 SYT7 TAB2 TAB3 TACC3 TAF5L TAF9B TAPBPL TBC1D15 TBC1D16 TBC1D5 TBCB TBCEL TBL2 TBX18 TCEA3 TCEAL3 TCEAL7 TCF12 TCF19 TDG TEK TES TET3 TFDP2 TFPI TFPI2 TFRC TGFB1 TGFB1I1 TGM2 TGOLN2 THBD THBS3 THEMIS2 THOP1 THRB THY1 TIA1 TIMM17A TIMP3 TIMP4 TIPE1 TIPE3 TK1 TK2 TLK1 TMED1 TMED3 TMED7 TMED9 TMEM106C TMEM117 TMEM119 TMEM131 TMEM158 TMEM187 TMEM200A TMEM208 TMEM214 TMEM245 TMEM255B TMEM47 TMEM50A TMEM50B TMEM59L TMEM63A TMEM87B TMEM9 TMEM97 TMEM9B TMT1B TNC TNFAIP2 TNFRSF10B TNFRSF19 TNFRSF1B TNFRSF6B TNKS TNKS2 TNRC6B TOMM20 TOMM40L TOX TP53I11 TP53I13 TP53INP1 TP53INP2 TPBG TPI1 TPM2 TPM3 TPMT TPP1 TPST2 TRAK2 TRAM2 TRMT112 TRNP1 TRO TSC22D3 TSPAN13 TSPAN14 TST TTC17 TUBGCP3 TUFT1 TXNDC15 TXNDC16 TXNDC5 TXNDC9 TXNL4A TXNRD1 UAP1L1 UBA6 UBB UBE2D1 UBE2G1 UBE2G2 UBE2QL1 UBE4A UBE4B UBFD1 UBIAD1 UBXN4 UCHL1 UFM1 UGCG UHMK1 UNC5B UQCC2 USP1 USP51 UXS1 VAT1 VAV2 VCL VDAC3 VKORC1 VPS13A VPS26A VPS26B VPS36 VPS41 VSIG10 VTI1B WARS2 WASF2 WBP1L WDFY3 WDR18 WDR37 WDR47 WDR6 WDR82 WFS1 WNK1 WNT5A WNT5B WSB2 WWC2 XPO4 XPR1 YBX3 YIF1A YIPF2 YKT6 YOD1 YTHDF3 YWHAZ ZBTB34 ZBTB7A ZC3H11A ZC3H12C ZCCHC2 ZDHHC17 ZDHHC7 ZFP36 ZFYVE16 ZFYVE26 ZMAT3 ZMYM2 ZNF219 ZNF22 ZNF28 ZNF318 ZNF385A ZNF385D ZNF496 ZNF521 ZNF580 ZNF608 ZNF655 ZNF664 ZNF746 ZNF800 ZNF853 ZSCAN20 ZSCAN31

Column: pnas.2004281117.sd02.xlsx-DF-genes_CBP_FDR_0_05-Row_names
Genes (1324): AARS1 AASDHPPT AASS ABAT ABCA1 ABCA7 ABCB6 ABCB7 ABCC2 ABCD3 ABI3BP ABLIM3 ACADSB ACBD4 ACKR4 ACO2 ACOX1 ACSF2 ACSL1 ACSS3 ACTA2 ACTR3 ADAM10 ADAMTS1 ADAMTS13 ADAMTS3 ADAMTS5 ADAMTS6 ADAMTS8 ADAMTSL4 ADCY6 ADCY8 ADGRA3 ADGRG1 ADH1B ADH7 ADM2 ADORA2B ADSL ADSS2 ADTRP AFF2 AFF3 AGBL5 AGL AHCYL2 AIM2 AIMP2 AK3 AK5 AKAP9 AKNA ALAD ALDH1B1 ALDH5A1 ALDH9A1 AMACR AMFR AMMECR1 AMOTL2 AMPD3 ANGEL1 ANGPTL2 ANK2 ANKRD28 ANO1 ANPEP ANTXR1 ANXA1 ANXA7 AOPEP AP1B1 AP1S3 APLP1 APLP2 APMAP APOA1 APOBEC3C APOL3 APPL2 AQP1 ARB2A ARC ARFRP1 ARG2 ARHGAP18 ARHGAP22 ARHGAP24 ARHGAP4 ARHGAP6 ARHGEF2 ARHGEF26 ARID4B ARL6 ARPC2 ARRDC3 ASAH1 ASNS ASPH ASPN ASTN1 ASTN2 ATF3 ATP13A2 ATP2B1 ATP6V1G3 ATP8B1 AURKA AZIN2 B3GALNT1 B4GALT2 B4GALT5 BAALC BAG2 BAIAP2L2 BAZ2B BBX BCAR3 BCAT1 BCKDHB BCL2L1 BCL2L11 BCL3 BDKRB1 BDKRB2 BEND3 BEND6 BGN BIRC3 BLTP3B BMAL2 BMP6 BMPER BMPR1B BOLA3 BPGM BPNT2 BRD8 BRI3BP BRINP1 BSDC1 BZW1 BZW2 C11orf24 C11orf68 C11orf87 C12orf56 C12orf75 C1QTNF3 C1QTNF9B C1RL C1orf115 C1orf174 C2CD4D C4orf33 C4orf46 C5orf22 C6orf62 CA12 CACNA1G CADM1 CALCOCO1 CALHM5 CAMK2B CAMKK1 CAPG CAPN2 CAPZB CARHSP1 CARNMT1 CARS1 CASP7 CAV1 CBR3 CCDC107 CCDC126 CCDC138 CCDC152 CCDC24 CCDC71L CCDC80 CCIN CCN4 CCNB1 CCNB2 CCSAP CD44 CD46 CD58 CD68 CD99L2 CDC25B CDC25C CDC42EP1 CDC42EP3 CDC42EP5 CDC50A CDCA8 CDH13 CDH24 CDH8 CDK15 CDK4 CDKN2C CDO1 CDS1 CEBPD CEBPG CEND1 CENPA CENPC CENPH CEP112 CEP131 CEP55 CFAP70 CFL2 CGGBP1 CH25H CHAC1 CHML CHST1 CHST12 CILP2 CIT CITED2 CLDN11 CLDND1 CLEC16A CLIC1 CLMP CLPTM1 CLSTN1 CMIP CMKLR1 CMKLR2 CMTM6 CMYA5 CNIH3 CNN1 CNNM3 CNTN1 COA7 COL13A1 COL15A1 COL16A1 COL24A1 COL3A1 COL6A1 COL6A2 COL6A3 COL8A2 COPS6 COPS8 COQ8A CPD CPEB1 CPED1 CPNE2 CPNE3 CPVL CRABP2 CREB3L1 CREB5 CRIM1 CRIP1 CRIP2 CRISPLD1 CRISPLD2 CROT CRTAP CRTC1 CRY2 CRYBG1 CS CSDC2 CSGALNACT1 CSRNP2 CSRP1 CSTA CSTF2T CTC1 CTDSP1 CTHRC1 CTNNB1 CTPS1 CTSA CTSO CUBN CUL4B CUL5 CX3CR1 CYB561 CYB5D2 CYFIP2 CYP11A1 CYP19A1 CYP2U1 CYSTM1 DACT1 DAPK1 DAZAP1 DCAF7 DCAKD DCUN1D4 DCUN1D5 DDB2 DDIT3 DDIT4L DDO DDX24 DDX39A DDX5 DDX60L DELE1 DEPTOR DGCR2 DGKB DGKI DHCR7 DHDDS DHRS3 DHTKD1 DHX30 DIRAS1 DKC1 DMTN DNAH14 DNAJA4 DNAJB4 DNAJC6 DNM1 DOCK10 DOK5 DPF3 DPH6 DPP3 DPY19L1 DPY19L3 DPYSL3 DRAP1 DRC11 DRG1 DTNA DTWD2 DUSP6 DYRK2 DZIP1 DZIP3 ECT2 EEF1AKMT2 EEF2KMT EFNA4 EI24 EIF2S1 EIF4E2 EIF5 EIF5A EIF6 ELK3 ELN ELOVL5 EMC1 EMC10 EMILIN2 EML1 EMP3 ENOX1 ENPP1 ENPP2 ENPP5 EOGT EPHX2 EPM2AIP1 EPRS1 EPS8 ERBB2 ERCC3 ERF ERG ERICH2 ERICH5 ERMN ERMP1 ERO1B ERRFI1 ESM1 ETS2 ETV1 ETV5 EVA1A EVI5 EXD2 EXOC6 EXOC8 EXT2 F2R F2RL2 FABP3 FADD FADS3 FAIM2 FAM156A FAM167A FAM171A2 FAM180A FAM199X FAM222A FAM8A1 FAS FASTKD4 FBXL2 FBXO27 FBXO36 FBXO6 FBXO9 FCRLB FER1L6 FGF1 FGF5 FGFR2 FHL3 FJX1 FKRP FMN1 FMN2 FMR1 FN1 FNBP1 FNBP1L FOLR3 FOSL1 FOXC2 FOXL1 FOXO4 FOXP1 FOXRED2 FRMD4A FRMD7 FRRS1L FSIP1 FST FUCA1 FZD5 G0S2 GABARAPL1 GABBR2 GAP43 GAR1 GARS1 GAS1 GAS6 GBP1 GCAT GCNT1 GCNT4 GDE1 GDF10 GDF11 GDF15 GDF5 GDNF GDPD3 GDPD5 GEM GFUS GGT7 GHDC GJA1 GLB1 GLI1 GLIPR1 GLT8D1 GLUD1 GMCL1 GMPPA GNE GNPNAT1 GNPTAB GNS GOLM2 GOLT1B GOT1 GPER1 GPN1 GPR137B GPR176 GPR39 GPR68 GPRASP1 GPSM2 GPX8 GREM2 GRIN2A GRINA GRN GRPEL2 GSPT1 GSS GSTM2 GTF3A GTF3C6 GTPBP2 GUCY1A2 H1-0 H2AC11 H2AC6 H2AZ1 H2BC21 H2BC4 H2BC5 HACD3 HAPLN3 HAS2 HDAC1 HDGF HECW2 HEPH HERPUD1 HEXIM1 HGH1 HHAT HIBADH HIC1 HIP1R HJURP HKDC1 HLA-E HLTF HMG20A HMG20B HMGA1 HMGA2 HOXA10 HPSE HSD17B4 HSD3B7 HSDL1 HSPA1B HSPA2 HSPA9 HSPB6 HSPB7 HTRA2 HYAL2 HYOU1 IARS1 ID4 IFFO1 IFI30 IFNE IFRD2 IFT20 IGFBP3 IGFBP5 IGSF8 IL13RA1 IL13RA2 IL20RB IL32 IL34 IL4R IL7 ILK IMPACT IMPDH1 INHBA INHBB INHBE INPP5E INSIG2 INTS2 INTS5 IP6K2 IPO5 IRAG1 IRF2BP1 IRX3 ISLR ISYNA1 ITFG1 ITFG2 ITGA10 ITGA5 ITGA6 ITGA8 ITM2C ITPR1 ITPR2 ITPRIP JAM2 JDP2 JPH2 JUN JUP KCNAB2 KCNJ15 KCNJ6 KCNK2 KCNK6 KCNMA1 KCNN4 KCNQ3 KCTD15 KDELR3 KDM1B KHDRBS3 KIAA0319L KIAA1191 KIAA1217 KIAA1958 KIF20A KIF3A KIF5C KIFC1 KLC2 KLF10 KLF17 KLF4 KLF6 KLF9 KLHL25 KMT5A KRT16 KRT19 KRT33B KRT7 KRT80 KRTAP1-1 KRTAP1-5 KRTAP2-3 KRTAP5-9 LARP4 LARP6 LASP1 LDB2 LEPROT LGALS3 LGI2 LGMN LHFPL2 LIG4 LIMA1 LIMS2 LMAN1 LMBR1 LMNA LMOD1 LOC730098 LONP1 LOX LOXL1 LOXL4 LPAR1 LPXN LRFN3 LRP10 LRPAP1 LRRC15 LRRC2 LRRC20 LRRC32 LRRC59 LRRFIP1 LRRFIP2 LRRN3 LSP1 LTA4H LTBP1 LTC4S LURAP1L LYRM1 LYRM9 LYVE1 MACROH2A1 MAFF MAGT1 MALT1 MAMLD1 MAN2A2 MAN2B1 MAP1A MAP1B MAP3K7CL MAP4K3 MAP4K4 MAP6 MAP7D1 MAPK8IP1 MAPKAPK3 MARCHF6 MARCKS MARCKSL1 MARS1 MAST1 MAZ MBNL1 MBTPS1 MBTPS2 MCCC2 MCM5 MCM7 MED22 MED8 METAP1 METRNL METTL14 METTL2B MEX3C MFAP2 MFAP4 MGAT2 MGLL MICAL2 MICU3 MID1IP1 MINPP1 MKNK2 MMP1 MMRN2 MOCOS MORF4L1 MOXD1 MPP4 MPZL1 MRGPRF MRPL15 MRTFA MSANTD3 MSC MSL3 MSRB1 MSRB3 MTARC2 MTFMT MTFR1L MTHFD1L MTHFD2 MTM1 MTMR2 MUS81 MVP MYADM MYEF2 MYG1 MYH10 MYH15 MYO6 MYOM3 MYPN NAA50 NABP1 NABP2 NADK2 NAGPA NALCN NATD1 NBEA NBR1 NCALD NDFIP1 NDFIP2 NDP NDUFAF2 NECTIN2 NEFL NEFM NEK2 NES NFATC4 NFIL3 NFKBIZ NFYB NHERF1 NHSL1 NHSL2 NIBAN1 NIPAL1 NIPSNAP3B NKX3-1 NMI NPTX1 NR1D1 NR1D2 NR3C1 NRAS NREP NRG1 NRM NRP1 NSD2 NSF NSMAF NT5DC1 NT5DC2 NTM NTRK3 NUDT1 NUP88 OAF OAZ2 OIP5 OLFML2A OLFML3 OMD OPCML OSBP2 OSBPL3 OSBPL9 OSTM1 P2RX6 P2RY2 P2RY6 P4HA2 PABPC5 PAIP2B PAK1 PAPPA PAPPA2 PAXX PBX3 PBXIP1 PCBP1 PCBP3 PCDH18 PCDHB10 PCDHB4 PCDHGB1 PCIF1 PCK2 PCOLCE PCOLCE2 PDAP1 PDCD1LG2 PDE7B PDGFC PDGFRB PDIA4 PDLIM4 PDLIM7 PDSS2 PDZRN3 PEA15 PEG10 PELO PES1 PEX1 PEX19 PFKM PGF PHEX PHF1 PHGDH PHLDA2 PI4K2B PIAS1 PICK1 PIEZO2 PIGN PIGZ PKIG PLA2G15 PLA2G4C PLAUR PLCL1 PLCXD3 PLD1 PLD3 PLEKHA7 PLEKHB1 PLEKHF1 PLEKHO1 PLIN2 PLIN3 PLP2 PLPP3 PLS3 PLXDC1 PM20D2 PMAIP1 PMM2 PNMA2 PNP PNPLA2 POLB POLE3 POLM POLR3D POMT1 PON2 POPDC3 POSTN POU2F2 PPFIA1 PPM1K PPP1R14B PPP1R15A PPP1R18 PPP2R5A PPP4R1 PRCP PRG4 PRIM2 PRKAA2 PRKAG3 PRPF19 PRR16 PRRG1 PRRX1 PRSS23 PSAT1 PSENEN PSMB7 PSPH PTER PTGIR PTGR3 PTP4A1 PTP4A2 PTPA PTPRB PTPRJ PUM1 PWWP2B PYCR1 RAB11FIP1 RAB11FIP3 RAB23 RAB2B RAB33A RAB36 RAB38 RAB3IL1 RAB5B RAB7B RABGGTA RACGAP1 RAD51AP1 RALA RALB RANBP3L RARA RARG RARRES1 RASA1 RASL11A RASSF2 RASSF4 RASSF9 RBPJ RBPMS RCAN1 RCC2 RCN2 RCOR2 REEP2 REEP3 RELB REST RFTN1 RFX2 RFX8 RGL2 RGMB RGN RGS16 RGS3 RGS4 RHOBTB3 RHOC RHOG RIN1 RIPK2 RIPK4 RMDN2 RNASEH1 RND3 RNF122 RNF13 RNF180 RNF187 RNF41 RNH1 ROS1 RPS6KA1 RRAD RRAGB RRAS RRP36 RRS1 RSBN1 RTL10 RTL3 S100A11 S100A16 S100A3 S100A4 S100A5 S1PR2 SACK1D SALL2 SAMD14 SAMD8 SAMHD1 SARAF SARDH SARS1 SCAF11 SCAI SCAMP5 SCARA5 SCD5 SCFD2 SCG2 SCML2 SCN1B SCRG1 SCUBE3 SCX SEC24D SEL1L3 SELENOP SEMA3A SEMA4F SEMA4G SEMA7A SERINC3 SERP1 SERPINB7 SERPINB9 SERPINH1 SESN2 SESN3 SET SGCD SGCG SGK1 SGO2 SGSH SH2D5 SH3BGRL3 SH3BP5L SH3D19 SH3GL1 SHISAL1 SHMT2 SHROOM2 SHROOM3 SIGLEC15 SKA3 SKP2 SLC12A8 SLC14A1 SLC16A14 SLC16A4 SLC19A3 SLC1A2 SLC1A4 SLC20A1 SLC22A15 SLC22A17 SLC25A30 SLC25A42 SLC28A3 SLC29A1 SLC2A13 SLC2A4RG SLC31A1 SLC35A5 SLC35B3 SLC35F5 SLC38A5 SLC38A6 SLC39A14 SLC3A2 SLC43A1 SLC43A3 SLC44A1 SLC60A2 SLC61A1 SLC6A9 SLC7A11 SLC7A14 SLC7A5 SLCO4A1 SLFN12 SMAGP SMAP2 SMARCA1 SMARCA5 SMCO2 SMIM3 SMO SMOC2 SMS SMTN SMYD3 SNCG SNUPN SNX10 SNX18 SNX21 SOCS1 SOCS2 SOCS5 SORT1 SOX13 SPAG1 SPAG5 SPARC SPATA18 SPDYE1 SPECC1 SPEF2 SPIDR SPOCD1 SRM SRPRB SRSF12 SRSF5 SSBP4 SSRP1 ST3GAL3 ST8SIA1 STAT3 STAT4 STAT5B STAT6 STEAP1B STEAP2 STEAP3 STK39 STX1A STXBP1 STXBP6 SULF2 SUMO3 SUSD1 SUSD6 SYBU SYNE2 SYNGR1 SYNRG SYT7 TACC2 TAF4 TAGLN TAGLN2 TBL1XR1 TBX18 TCAF1 TCEA1 TCEA3 TCF7 TCTN3 TEC TEF TENT5A TESK2 TEX2 TFDP2 TFEB TFR2 TGFBR3 TGM5 TGOLN2 THAP12 THBD THBS3 TIA1 TIMM10B TLCD2 TLCD4 TM4SF1 TM9SF1 TMED4 TMED7 TMEM106B TMEM117 TMEM119 TMEM123 TMEM132A TMEM158 TMEM170B TMEM184A TMEM192 TMEM245 TMEM25 TMEM259 TMEM267 TMEM35A TMEM59L TMEM71 TMEM94 TMOD2 TMSB4X TMTC2 TNC TNFAIP3 TNFRSF1B TNFRSF9 TNIP3 TNK1 TOP1MT TOR1AIP1 TOR1AIP2 TP53INP2 TPM4 TPMT TPPP3 TPST1 TPST2 TRAM1 TRAPPC14 TRAPPC6B TRIB2 TRIB3 TRIM13 TRIM28 TRIM33 TRIM35 TRIM47 TRIM68 TRIM8 TRIM9 TRIP6 TRMT2B TRO TROAP TRPC1 TSC22D3 TSGA10 TSKU TSN TSPAN4 TSPAN6 TSPAN9 TSPYL1 TTC14 TTC21B TTC39B TTK TUB TUBA1B TUBA1C TUBB TUBB6 TUBG1 TWSG1 TXNDC16 TXNRD1 TYMP UACA UBE2J1 UBL3 UCK2 UFSP2 UHRF2 ULK2 UNC119 UNC13A UNC5B UPP1 USP11 USP30 UXS1 VARS1 VASP VEGFA VEGFC VEPH1 VIM VPS13A VPS37C VPS41 VWA8 WARS1 WFS1 WIPF1 WNT5B WSB2 XAF1 XDH XPOT YARS1 YBX1 YIF1A YIPF5 YIPF6 YWHAQ ZBTB1 ZBTB11 ZBTB2 ZBTB3 ZBTB5 ZDHHC13 ZEB1 ZFAND4 ZFP14 ZFP2 ZFP36L1 ZFP91 ZMYM2 ZNF160 ZNF274 ZNF281 ZNF33A ZNF33B ZNF431 ZNF626 ZNF660 ZNF668 ZNF697 ZNF704 ZNF737 ZNF784 ZNF813 ZNHIT6 ZNRF2 ZNRF3 ZPR1 ZRANB3 ZSCAN31 ZWILCH
